Paper: PMC13262000
Gene lists read by software from the paper's tables and supplementary files (Rummagene). Names were converted to human gene symbols, whatever the organism studied; row order is not kept.

Column: v1.xml-Table_1-Gene
Genes (8): ALAD, ALAS2, CPOX, FECH, HMBS, PPOX, UROD, UROS
